Paper: PMC7891813 (part 2 of 3)
Gene lists read by software from the paper's tables and supplementary files (Rummagene). Names were converted to human gene symbols, whatever the organism studied; row order is not kept.

Column: deaa335_supplementary_table_s6.xlsx-Table_S6-Unnamed_2
Caption: carried out. The ‘high abundance proteome’ (non-depleted samples) identified in our study (413 proteins, **Supplementary Table SVI**)  Click here for additional data file
Genes (424): A1BG, A2M, AARS1, ACAN, ACAT2, ACP3, ACTB, ACTC1, ACTN4, ACTR2, ACTR3, AFM, AGT, AHCY, AHSG, ALB, ALDOA, ALDOC, AMBP, AMH, ANG, ANP32A, ANXA6, APCS, APMAP, APOA1, APOA2, APOA4, APOB, APOC1, APOC2, APOC3, APOC4, APOD, APOE, APOF, APOH, APOL1, APOM, AREG, ARF3, ARHGAP17, ARHGDIA, ATRN, AZGP1, B2M, BCAT1, BCHE, BTD, C18orf63, C1QA, C1QB, C1QC, C1R, C1RL, C1S, C2, C3, C4A, C4B, C4BPA, C5, C6, C7, C8A, C8B, C8G, C9, CA1, CA2, CALB2, CALM1, CALR, CAND1, CAPZB, CCT3, CCT4, CD14, CD44, CD5L, CD99, CDC42, CDH13, CDH5, CETP, CFB, CFD, CFH, CFHR1, CFHR2, CFHR3, CFHR5, CFI, CFL1, CFP, CKB, CLEC3B, CLIC1, CLTC, CLU, CNDP1, COL1A1, COL4A1, COL4A2, COL6A1, COL6A3, COLEC11, COMP, CP, CPB2, CPN1, CPN2, CRISP3, CRNN, CRTAC1, CST3, CSTB, CTTN, DAG1, DBH, DBI, DEFA1, DPYSL3, ECM1, EEF1A1, EEF1D, EEF1G, EEF2, EFEMP1, ENO1, ERN1, EZR, F10, F11, F12, F13A1, F13B, F2, F7, F9, FABP5, FASN, FBLN1, FBXO3, FCGR3A, FCGR3B, FCN3, FDPS, FETUB, FGA, FGB, FGG, FLNA, FN1, FSCN1, FST, GAPDH, GC, GDI2, GPI, GPLD1, GPX3, GRHPR, GSN, GSTA1, GSTM2, GSTP1, H2BC11, H3-3A, H4C1, HABP2, HBA1, HBB, HBD, HBG1, HGFAC, HMGB1, HNRNPA1, HNRNPC, HNRNPD, HNRNPH1, HNRNPK, HNRNPU, HP, HPR, HPX, HRG, HSD17B1, HSP90AA1, HSP90AB1, HSP90B1, HSPA5, HSPA8, HSPD1, HSPG2, HTRA1, HUWE1, ICAM2, ICOSLG, IDH1, IGF1, IGF2, IGFALS, IGFBP2, IGFBP3, IGFBP4, IGFBP5, IGFBP6, IGFBP7, IGLL1, IL1RAP, INHA, INHBA, INHBB, IPO5, IQGAP1, ISLR, ITIH1, ITIH2, ITIH3, ITIH4, JCHAIN, KLKB1, KNG1, KPNB1, KRT1, KRT10, KRT13, KRT2, KRT5, KRT6A, KRT9, LAMC1, LBP, LCAT, LCP1, LDHA, LDHB, LGALS1, LGALS3BP, LOC102724971, LOXL2, LPL, LRG1, LTF, LUM, LYVE1, LYZ, MACROH2A1, MAN1A1, MAPK8IP2, MASP1, MASP2, MBL2, MDH1, MDK, MIF, MMP2, MMRN2, MRPL19, MST1, MTPN, MYH9, MYL6, NAP1L1, NCKAP1, NPM1, NPTX2, NUCLEOLIN, OAF, OGN, ORM1, ORM2, P4HB, PAM, PARK7, PCBP1, PCOLCE, PCYOX1, PDIA3, PDIA6, PEBP1, PFN1, PGAM1, PGK1, PGLYRP2, PGM1, PGM2, PHGDH, PI16, PKM, PLG, PLIN3, PLS3, PLTP, PLXDC2, PON1, PON3, POTEJ, PPA1, PPIA, PPP2R1A, PRDX1, PRDX2, PRDX6, PRKAR2B, PROC, PROCR, PROS1, PROZ, PSAP, PTGDS, PTGES3, PTMS, PTPN4, PZP, QSOX1, RAB1A, RACK1, RAN, RANBP1, RARRES2, RBP1, RBP4, REEP6, RNH1, RPL10A, RPL11, RPL17, RPL29, RPL30, RPL5, RPLP0, RPLP1, RPLP2, RPN2, RPS10, RPS18, RPS25, RPS3, RPS3A, RPS5, RPS7, RPSA, S100A11, S100A13, S100A6, S100A8, S100A9, SAA1, SAA2, SAA4, SCGB3A1, SCUBE1, SELENOP, SELL, SERPINA1, SERPINA10, SERPINA11, SERPINA3, SERPINA4, SERPINA5, SERPINA6, SERPINA7, SERPINC1, SERPIND1, SERPINE1, SERPINE2, SERPINF1, SERPINF2, SERPING1, SERPINH1, SET, SFRP1, SH3BGRL, SHBG, SPARC, SPARCL1, SPON1, SPP2, SPRR2G, SPRR3, SRPX, STC1, SUMO3, TAGLN, TF, TGFBI, THBS1, THBS4, TIMP1, TKT, TLN1, TMEM198, TMSB4X, TNFAIP6, TNXB, TPI1, TPM2, TPM3, TPM4, TTR, TUBA1A, TUBA1B, TUBA1C, TUBB, TUBB4B, UBA1, UBE2N, UBE2O, VASN, VCAM1, VCAN, VCL, VCP, VIM, VTN, WDR1, YBX1, YWHAB, YWHAE, YWHAG, YWHAQ, YWHAZ

Column: deaa335_supplementary_table_s3.xlsx-Table_S3-Unnamed_2
Caption: from different women and 13 from six other women were analysed. Supplementary Tables SII, **SIII**  Click here for additional data file
Genes (989): A1BG, A2M, AAMDC, AARS1, ABAT, ABHD14B, ABI3BP, ABRACL, ACAA2, ACAD8, ACAN, ACAT2, ACLY, ACO1, ACTB, ACTBL2, ACTC1, ACTN1, ACTN4, ACTR1A, ACTR2, ACTR3, ACYP1, ADAMTS13, ADH1B, ADH5, ADIPOQ, AFM, AGT, AHCY, AHSA1, AHSG, AK1, AKR1A1, AKR1B1, AKR7A2, ALAD, ALB, ALCAM, ALDH2, ALDOA, ALDOB, ALDOC, ALYREF, AMBP, AMH, ANG, ANGPTL3, ANP32A, ANP32B, ANPEP, ANXA1, ANXA2, ANXA5, ANXA6, AOC3, APCS, APEH, APEX1, APMAP, APOA1, APOA2, APOA4, APOB, APOC1, APOC2, APOC3, APOD, APOE, APOF, APOH, APOL1, APOM, APP, ARF3, ARF4, ARG1, ARHGDIA, ARPC1A, ARPC2, ARPC3, ARPC4, ARPC5, ASPRV1, ATIC, ATOX1, ATP4A, ATP5F1A, ATP5F1B, ATP8B4, ATRN, AXL, AZGP1, B2M, B4GALT1, BANF1, BCAT1, BCHE, BGN, BKGD, BLMH, BPNT1, BSG, BST1, BTD, BUB3, C1QA, C1QB, C1QC, C1R, C1RL, C1S, C1orf56, C2, C3, C4BPA, C5, C6, C7, C8A, C8B, C8G, C9, CA1, CA2, CA6, CACNA2D1, CADM1, CALB2, CALD1, CALM1, CALML5, CALR, CAMP, CAND1, CANX, CAP1, CAPN1, CAPZA1, CAPZA2, CAPZB, CARD9, CASP14, CASP3, CAT, CBX1, CCDC126, CCL14, CCN2, CCT2, CCT3, CCT4, CCT5, CCT7, CCT8, CD109, CD14, CD163, CD44, CD5L, CD93, CD99, CDC42, CDH1, CDH11, CDH13, CDH2, CDH5, CDHR5, CDSN, CETP, CFB, CFD, CFH, CFHR1, CFHR2, CFHR5, CFI, CFL1, CFP, CHGB, CHL1, CILP2, CIRBP, CKB, CKM, CLEC3B, CLIC1, CLIC4, CLIC6, CLSTN1, CLTC, CLU, CMPK1, CNBP, CNDP1, CNDP2, CNN3, CNOT8, CNTN1, COL12A1, COL15A1, COL18A1, COL1A1, COL1A2, COL3A1, COL4A1, COL4A2, COL5A1, COL5A2, COL6A1, COL6A3, COLEC11, COMP, COPA, COPZ1, CORO1C, COTL1, CP, CPB2, CPN1, CPN2, CPXM1, CRISP3, CRP, CRTAC1, CSE1L, CSF1R, CSRP1, CST1, CST3, CST4, CST5, CST6, CSTA, CSTB, CTBS, CTSB, CTSD, CTSS, CTSZ, CUTA, CYCS, CYP17A1, CYRIB, CZIB, DAG1, DARS1, DBH, DBI, DCD, DCXR, DDAH1, DDAH2, DDB1, DDX17, DDX39B, DDX3X, DHX15, DHX9, DKK3, DNAJC8, DPP3, DPYSL2, DPYSL3, DSC1, DSG1, DSG2, DSP, DST, DSTN, DYNC1H1, DYNC1I2, DYNLL1, ECM1, ECM2, EEF1A1, EEF1B2, EEF1D, EEF1G, EEF2, EFEMP1, EFHD2, EFNB1, EIF2S1, EIF4A1, EIF4B, EIF5A, EIF6, ENO1, ENPEP, ENPP2, EPB41L2, ERAP1, ERAP2, ERP29, ESD, EWSR1, EXTL2, EZR, F10, F11, F12, F13A1, F13B, F2, F5, F7, F9, FABP3, FABP5, FASN, FBLN1, FBN1, FBP1, FBXO3, FCGR3B, FCN3, FDPS, FDXR, FETUB, FGA, FGB, FGG, FHL1, FKBP1A, FKBP4, FLG, FLG2, FLNA, FLNB, FN1, FNTA, FRZB, FSCN1, FST, FSTL1, FUCA1, FUCA2, FUS, G6PD, GALM, GAPDH, GART, GAS6, GASK1B, GATM, GC, GDI1, GDI2, GFUS, GGCT, GGH, GLO1, GLOD4, GLRX, GLRX3, GM2A, GMFB, GNB1, GOLGB1, GOLM1, GOT1, GOT1L1, GOT2, GP1BA, GPC1, GPC4, GPC6, GPI, GPLD1, GPX3, GRHPR, GSDMA, GSN, GSR, GSS, GSTA1, GSTA4, GSTM1, GSTM2, GSTM3, GSTO1, GSTP1, GTF2A1, H1-0, H1-10, H1-3, H1-5, H2AX, H2BC11, H2BC18, H6PD, HABP2, HADH, HADHA, HAPLN1, HARS1, HBB, HBD, HDGF, HDHD2, HEBP2, HEXA, HGFAC, HINT1, HLA-A, HLA-B, HMGB1, HMGB2, HMOX1, HNRNPA0, HNRNPA1, HNRNPA2B1, HNRNPA3, HNRNPAB, HNRNPC, HNRNPD, HNRNPH1, HNRNPK, HNRNPL, HNRNPM, HNRNPR, HNRNPU, HP, HPR, HPRT1, HPX, HRG, HRNR, HSD17B1, HSP90AA1, HSP90AB1, HSP90B1, HSPA1L, HSPA4, HSPA5, HSPA8, HSPB1, HSPD1, HSPE1, HSPG2, HTRA1, HUWE1, HYAL1, HYOU1, IARS1, ICAM1, ICAM2, IDH1, IDI1, IFI30, IFT25, IGF1, IGF2, IGFALS, IGFBP2, IGFBP3, IGFBP4, IGFBP5, IGFBP6, IGFBP7, IGLL1, IHH, IL1RAP, IL6ST, ILF2, ILF3, IMPA1, INHA, INHBB, INHBC, INSL3, IPO5, IPO7, IQGAP1, ISLR, ISOC1, ITGB1, ITIH1, ITIH2, ITIH3, ITIH4, JUP, KCTD12, KHDRBS1, KHSRP, KIT, KLKB1, KNG1, KPLCE, KPNB1, KPRP, KRT1, KRT10, KRT13, KRT14, KRT16, KRT17, KRT2, KRT31, KRT33B, KRT4, KRT5, KRT6A, KRT73, KRT75, KRT77, KRT78, KRT8, KRT80, KRT81, KRT85, KRT9, KTN1, LAMA1, LAMB1, LAMB2, LAMC1, LAMP1, LAMP2, LANCL1, LAP3, LASP1, LBP, LCAT, LCN1, LCN2, LCP1, LDHA, LDHB, LECT2, LGALS1, LGALS3BP, LHPP, LILRA3, LMAN2, LMNA, LMNB1, LMNB2, LOC102724971, LOXL2, LPA, LPL, LRG1, LSM2, LSM3, LTA4H, LTBP2, LTF, LUM, LYVE1, LYZ, MACROH2A1, MAGED2, MAN1A1, MAN2A1, MANBA, MAP4, MARCKS, MASP1, MASP2, MATN2, MATR3, MBL2, MCAM, MCM3, MDH1, MDH2, MDK, ME2, MIF, MINPP1, MMP2, MMRN1, MMRN2, MPO, MPST, MRC2, MSN, MST1, MT-CO2, MT1G, MTAP, MTHFD1, MUC5B, MUCL1, MVD, MYH10, MYH11, MYH9, MYL6, NACA, NAGLU, NAP1L1, NAP1L4, NASP, NCAM1, NCKAP1, NEDD8, NEO1, NID1, NID2, NIF3L1, NIPSNAP3A, NPC2, NPEPPS, NPM1, NPTX2, NRP1, NSFL1C, NUCB1, NUCLEOLIN, NUDT5, NUMA1, NUTF2, OAF, OGN, OLA1, OLFM1, OLFML3, ORM1, ORM2, OTUB1, P4HB, PA2G4, PAFAH1B1, PARK7, PARP1, PCBP1, PCBP2, PCNA, PCOLCE, PCYOX1, PDCD5, PDIA3, PDIA4, PDIA6, PEBP1, PEBP4, PEPD, PFDN5, PFKP, PFN1, PGD, PGK1, PGLS, PGLYRP1, PGLYRP2, PGM1, PGM2, PHB1, PHB2, PHEX, PHGDH, PHOX2B, PHPT1, PI16, PIGR, PIK3IP1, PIP, PKM, PKP1, PLG, PLIN3, PLOD1, PLS1, PLS3, PLTP, PLXDC2, PNP, PON1, PON3, POSTN, POTEJ, PPA1, PPBP, PPIA, PPIB, PPIC, PPP1CA, PPP1CB, PPP1R7, PPP2CA, PPP2R1A, PPP2R2B, PRDX1, PRDX2, PRDX3, PRDX5, PRDX6, PREP, PRG2, PRG4, PRKAR1A, PRKAR2B, PRKCSH, PROC, PROCR, PROS1, PROZ, PRSS23, PSAP, PSAPL1, PSMA1, PSMA2, PSMA3, PSMA4, PSMA5, PSMA6, PSMA8, PSMB1, PSMB10, PSMB2, PSMB3, PSMB4, PSMB5, PSMB6, PSMB7, PSMB8, PSMB9, PSMD1, PSMD6, PSME1, PTBP1, PTGDS, PTGES3, PTGR1, PTK7, PTMA, PTMS, PTPN4, PTPRG, PTPRJ, PTPRS, PVR, PXDN, PYCARD, PZP, QDPR, QSOX1, RAB11B, RAB1A, RAB5C, RAC1, RAD23B, RALY, RAN, RANBP1, RARRES2, RBBP4, RBMX, RBP1, RBP4, RCC2, RDX, REEP6, REG1A, RHOA, RNASE1, RNASE4, RNF40, RNH1, RO60, ROBO4, ROR1, RPE, RPL10A, RPL11, RPL12, RPL15, RPL18, RPL23, RPL24, RPL29, RPL30, RPL36A, RPL5, RPL7, RPL7A, RPL8, RPL9, RPLP0, RPLP1, RPLP2, RPN2, RPS10, RPS11, RPS15A, RPS16, RPS18, RPS2, RPS25, RPS27A, RPS28, RPS3, RPS3A, RPS4X, RPS5, RPS6, RPS7, RPS8, RPSA, RSU1, S100A11, S100A13, S100A14, S100A16, S100A6, S100A7, S100A8, S100A9, S100B, S100P, SAA1, SAA2, SAA4, SAE1, SAFB, SBSN, SCGB3A1, SCIN, SCUBE1, SDC1, SDC4, SELENBP1, SELL, SEMA7A, SEPTIN11, SEPTIN7, SERBP1, SERPINA1, SERPINA10, SERPINA11, SERPINA3, SERPINA4, SERPINA5, SERPINA6, SERPINA7, SERPINB12, SERPINB3, SERPINB6, SERPINB8, SERPINC1, SERPIND1, SERPINE2, SERPINF1, SERPINF2, SERPING1, SERPINH1, SET, SF3B2, SFPQ, SFRP1, SFRP4, SH3BGRL, SH3BGRL3, SHBG, SHPK, SIGLEC16, SLC25A3, SLC25A5, SLC3A2, SLPI, SLURP1, SMOC2, SMR3B, SMS, SNRPB, SNRPD2, SNRPD3, SNRPE, SNX18, SOD1, SOD3, SPARC, SPARCL1, SPIN4, SPINK5, SPON1, SPP2, SPRYD3, SPTAN1, SPTBN1, SRP14, SRPX, SRSF2, SSB, SSBP1, ST13, STIP1, STMN1, SUB1, SUMO1, SUMO3, SUN3, SYNCRIP, TAGLN, TAGLN2, TALDO1, TARS1, TAX1BP1, TAX1BP3, TBC1D2, TBCA, TF, TFRC, TGFBI, TGFBR3, TGM3, TGOLN2, THBS1, THBS4, TIGD7, TIMP1, TIMP2, TKT, TLN1, TMA7, TMED10, TMPO, TMSB10, TMSB4X, TNFRSF1A, TNXB, TOLLIP, TOP1, TP53I3, TPI1, TPM1, TPM2, TPM3, TPM4, TPT1, TRHDE, TSN, TTR, TUBA1A, TUBA1B, TUBA1C, TUBB, TUBB4A, TUBB4B, TWF2, TXN, TXNDC12, TXNDC17, TXNDC5, TXNL1, TXNRD1, UBA1, UBE2D3, UBE2L3, UBE2L6, UBE2N, UCHL1, UFM1, UGP2, UMOD, UQCRC1, USO1, USP14, VASN, VAT1, VCAM1, VCAN, VCL, VCP, VDAC1, VDAC2, VIM, VNN1, VTN, VWF, WDR1, WDR72, WFDC12, WFS1, XRCC5, XRCC6, XTBD1, YBX1, YWHAB, YWHAE, YWHAG, YWHAH, YWHAQ, YWHAZ, ZG16B

Column: deaa335_supplementary_table_s7.xlsx-Table_S7-Unnamed_2
Caption: the list of proteins identified in hSAF, a group of 24 proteins were highlighted (**Supplementary Table SVII**)  Click here for additional data file
Genes (24): AMH, ARF3, CALM1, HNRNPH1, HSD17B1, HTRA1, LOXL2, MDK, MTPN, MVB12B, MYLK, NCKAP1, PPA1, PTMS, S100A6, SET, SUMO3, TPM2, TPM3, TPM4, TUBB4B, VIM, WDR1, YBX1

Column: deaa335_supplementary_table_s9.xlsx-Table_S9-Unnamed_2
Caption: these proteins. The set included 72 and 25 positively and negatively correlated proteins, respectively (**Supplementary Table SIX**)  Click here for additional data file
Genes (80): ANG, APEX1, CAPN1, CLIC1, COL12A1, COL6A3, CST5, CSTA, CYCS, ECM2, FABP5, FGA, FN1, GOLM1, GOT2, GPC1, GPC4, GPC6, H2AC11, H2AC4, H2AX, H2BC11, H2BC12, H3C7, H4C1, HMGB1, HNRNPC, HNRNPD, HSPE1, ILF2, INHA, ISLR, JPT1, LDHA, LDHB, LGALS3BP, LMNA, LMNB1, LMNB2, LOXL2, LPL, MANBA, MDH2, MDK, MMP2, MYH11, MYL12B, NBL1, NID2, NIF3L1, OGN, PARP1, PIK3IP1, PRDX1, PRDX2, PRDX3, PROZ, PTK7, RBMX, RPS27A, S100A8, S100A9, SERPINB3, SFRP4, SMOC2, SMR3B, SNRPB, SNRPD3, SNRPE, SPON1, ST13, SUB1, TGFBR3, TIMP2, TMSB4X, TOP1, TUBA1A, TUBA1B, VIM, XRCC6

Column: deaa335_supplementary_table_s2.xlsx-Table_S2-Unnamed_2
Caption: separated samples (10 from different women and 13 from six other women) were analysed. **Supplementary Tables SII**  Click here for additional data file
Genes (1750): A1BG, A2M, A2ML1, AAMDC, AARS1, AASDHPPT, ABAT, ABCF1, ABHD14B, ABI3BP, ACAA2, ACAN, ACAT2, ACE, ACIN1, ACLY, ACO1, ACO2, ACOT7, ACP1, ACTA2, ACTB, ACTBL2, ACTL6A, ACTN1, ACTN4, ACTR1A, ACTR2, ACTR3, ACY1, ACYP1, ACYP2, ADAMDEC1, ADAMTS13, ADAMTS5, ADAMTSL2, ADAMTSL4, ADD1, ADH1B, ADH4, ADH5, ADI1, ADIPOQ, ADK, ADPRS, ADSL, ADSS2, AEBP1, AFM, AGRN, AGT, AHCY, AHNAK, AHSG, AIMP1, AK1, AK2, AKAP12, AKR1A1, AKR1B1, AKR1C3, AKR7A2, ALAD, ALB, ALCAM, ALDH1A1, ALDH7A1, ALDH9A1, ALDOA, ALDOB, ALDOC, ALPL, AMBP, AMH, AMIGO2, AMY2A, ANG, ANGPTL3, ANGPTL4, ANP32A, ANP32B, ANP32E, ANPEP, ANTXR1, ANTXR2, ANXA1, ANXA2, ANXA4, ANXA5, ANXA6, AOC3, AP2B1, AP2S1, APCS, APEH, APEX1, API5, APLP2, APMAP, APOA1, APOA2, APOA4, APOB, APOBEC3C, APOBEC3G, APOC1, APOC2, APOC3, APOD, APOE, APOF, APOH, APOL1, APOM, APP, APRT, ARCN1, ARF3, ARF4, ARF5, ARG1, ARGLU1, ARHGAP1, ARHGDIA, ARHGDIB, ARL1, ARL2BP, ARPC1A, ARPC1B, ARPC2, ARPC3, ARPC4, ARPC5, ARSA, ART3, ART4, AS3MT, ASAH1, ASGR2, ASL, ASMTL, ASS1, ATF6, ATF6B, ATIC, ATOX1, ATP5F1B, ATP6AP1, ATP6V1E1, ATRN, AXL, AZGP1, B2M, B3GNT2, B3GNT8, B4GALT1, BANF1, BASP1, BAX, BCAM, BCAT1, BCHE, BDH2, BGN, BID, BKGD, BLMH, BLTP3A, BLVRA, BLVRB, BMP1, BMP3, BPGM, BPIFA1, BPIFA2, BPIFB1, BPNT1, BPNT2, BRCC3, BROX, BSG, BST1, BST2, BTD, BUB3, C11orf96, C1QA, C1QB, C1QBP, C1QC, C1QTNF5, C1R, C1RL, C1S, C1orf56, C2, C3, C4BPA, C4BPB, C5, C6, C6orf120, C7, C8A, C8B, C8G, C9, CA1, CA2, CA6, CAB39, CACNA2D1, CACYBP, CADM1, CALB2, CALD1, CALM1, CALML3, CALML5, CALR, CALU, CAMK2B, CAMP, CAND1, CANT1, CANX, CAP1, CAPG, CAPN1, CAPN2, CAPNS1, CAPRIN1, CAPZA1, CAPZA2, CAPZB, CASP14, CASP3, CAST, CAT, CBLN1, CBLN4, CBX1, CBX5, CCBE1, CCDC124, CCL14, CCL15, CCL21, CCN1, CCN2, CCS, CCT2, CCT3, CCT4, CCT5, CCT6A, CCT7, CCT8, CD109, CD14, CD163, CD248, CD27, CD300A, CD33, CD34, CD44, CD48, CD55, CD58, CD59, CD5L, CD81, CD84, CD93, CD99, CDC37, CDC42, CDC42BPB, CDH1, CDH11, CDH13, CDH2, CDH3, CDH5, CDH6, CDHR5, CDSN, CDV3, CEACAM1, CELA3B, CES1, CES2, CETP, CFB, CFD, CFDP1, CFH, CFHR1, CFHR2, CFHR4, CFHR5, CFI, CFL1, CFL2, CFP, CHAD, CHGA, CHGB, CHI3L1, CHID1, CHIT1, CHL1, CHORDC1, CHST14, CHST15, CHST3, CIAPIN1, CILP, CILP2, CIRBP, CKB, CKM, CLEC3B, CLEC4M, CLIC1, CLIC4, CLIC6, CLSTN1, CLSTN2, CLSTN3, CLTA, CLTC, CLU, CMBL, CMPK1, CNBP, CNDP1, CNDP2, CNN3, CNPY2, CNTFR, CNTN1, CNTN3, CNTN4, COCH, COL11A1, COL12A1, COL14A1, COL15A1, COL16A1, COL18A1, COL1A1, COL1A2, COL21A1, COL3A1, COL4A1, COL4A2, COL5A1, COL5A2, COL5A3, COL6A1, COL6A2, COL6A3, COLEC10, COLEC11, COMP, COPA, COPB1, COPB2, COPG1, COPS2, COPS3, COPS5, COPS6, CORO1A, CORO1B, CORO1C, COTL1, CP, CPA1, CPA4, CPB2, CPM, CPN1, CPN2, CPPED1, CPQ, CPSF6, CPXM1, CPZ, CR2, CRELD1, CRHBP, CRISP3, CRK, CRKL, CRNN, CRP, CRTAC1, CRYZ, CSE1L, CSF1, CSF1R, CSPG4, CSRP1, CSRP2, CST1, CST2, CST3, CST4, CST6, CSTA, CSTB, CTBS, CTHRC1, CTSA, CTSB, CTSC, CTSD, CTSF, CTSH, CTSS, CTSZ, CTTN, CUL1, CUTA, CYB5A, CYCS, CYRIB, CZIB, DAG1, DARS1, DBH, DBI, DBNL, DCBLD1, DCD, DCN, DCPS, DCST2, DCTD, DCTN1, DDAH1, DDAH2, DDB1, DDT, DDX17, DDX39B, DDX3X, DDX6, DEK, DENR, DFFA, DHX15, DHX9, DKK3, DLD, DLK1, DMBT1, DMKN, DNAJA2, DNAJC8, DNAJC9, DNPEP, DOCK5, DPEP2, DPM3, DPP3, DPP4, DPP7, DPYSL2, DPYSL3, DPYSL4, DSC1, DSC2, DSC3, DSG1, DSG2, DSP, DSTN, DTD1, DUT, DYNC1H1, DYNC1I2, DYNLL1, ECI1, ECM1, ECM2, ECPAS, EDF1, EEF1A1, EEF1B2, EEF1D, EEF1G, EEF2, EFEMP1, EFHD2, EFNB1, EGFR, EHD3, EIF2S1, EIF2S2, EIF2S3, EIF3A, EIF3B, EIF3CL, EIF3E, EIF3F, EIF3H, EIF3I, EIF3L, EIF4A1, EIF4A2, EIF4A3, EIF4B, EIF4E, EIF4EBP1, EIF4EBP2, EIF4G1, EIF4H, EIF5A, EIF6, ELAVL1, EMILIN1, EMILIN3, EML2, EML4, ENAH, ENG, ENO1, ENOPH1, ENPEP, ENPP2, ENSA, ENTPD5, ENTPD6, EPB41L2, EPDR1, EPHA4, EPHB4, EPHX1, EPRS1, EPS8, ERAP1, ERAP2, ERH, ERP29, ERP44, ERVMER34-1, ESAM, ESD, ETF1, EVPL, EWSR1, EXOSC4, EXT1, EXT2, EXTL2, EZR, F10, F11, F12, F13A1, F13B, F2, F5, F7, F9, FABP3, FABP5, FAH, FAM120A, FAM20C, FAP, FASN, FAT1, FBLN1, FBLN2, FBLN7, FBN1, FBP1, FBP2, FBXO3, FCGBP, FCGR2A, FCGR3A, FCGR3B, FCN3, FCRL5, FDFT1, FDPS, FDX1, FERMT2, FETUB, FGA, FGB, FGFBP2, FGFR1, FGFR4, FGFRL1, FGG, FGL2, FH, FHL1, FHL2, FKBP1A, FKBP3, FKBP4, FKBP5, FLG, FLG2, FLNA, FLNB, FLT4, FLYWCH2, FMOD, FN1, FNTA, FOLR2, FOLR3, FRZB, FSCN1, FST, FSTL1, FTH1, FTL, FUCA1, FUCA2, FUS, G3BP1, G3BP2, G6PD, GAA, GALM, GALNT1, GALNT2, GALNT7, GAMT, GANAB, GAPDH, GART, GAS6, GASK1A, GASK1B, GATM, GBE1, GBP1, GBP6, GC, GCLC, GDI1, GDI2, GET3, GFRA1, GFRA2, GFUS, GGCT, GGH, GHR, GIT1, GLA, GLG1, GLIPR2, GLO1, GLOD4, GLRX, GLUD1, GLUL, GM2A, GMFB, GMPPA, GNAI3, GNB1, GNL1, GNPDA1, GNPTG, GNS, GOLM1, GOT1, GOT2, GP1BA, GP5, GPC1, GPC4, GPC5, GPC6, GPI, GPLD1, GPNMB, GPT, GPX3, GPX4, GRB14, GRHPR, GRN, GSDMD, GSN, GSR, GSS, GSTA1, GSTA4, GSTM1, GSTM2, GSTM3, GSTO1, GSTP1, GTF2I, GUCA2A, GYPA, H1-10, H1-3, H1-5, H2BC11, H2BC18, H6PD, HABP2, HAGH, HAPLN1, HARS1, HBB, HCFC1, HDAC2, HDDC2, HDGF, HEBP2, HEG1, HEXA, HEXB, HGFAC, HK1, HLA-A, HLA-B, HLA-C, HLA-DRB1, HMCN1, HMGA1, HMGB1, HMGB2, HMGB3, HMGCS1, HMGN1, HMGN5, HMOX1, HNMT, HNRNPA0, HNRNPA1, HNRNPA2B1, HNRNPA3, HNRNPAB, HNRNPC, HNRNPD, HNRNPF, HNRNPH1, HNRNPH3, HNRNPL, HNRNPR, HNRNPU, HNRNPUL1, HP, HPD, HPN, HPR, HPRT1, HPX, HRG, HRNR, HS3ST1, HS6ST1, HSD17B1, HSP90AA1, HSP90AB1, HSP90B1, HSPA4, HSPA5, HSPA6, HSPA8, HSPA9, HSPB1, HSPE1, HSPG2, HSPH1, HTN1, HTRA1, HUWE1, HYOU1, IARS1, ICAM1, ICAM2, ICAM3, IDH1, IDI1, IFI35, IFT25, IGF1, IGF2, IGF2R, IGFALS, IGFBP1, IGFBP2, IGFBP3, IGFBP4, IGFBP5, IGFBP6, IGFBP7, IGLL1, IHH, IL13RA1, IL18BP, IL1R2, IL1RAP, IL33R, IL36G, IL6R, IL6ST, ILF2, ILF3, IMPA1, INHA, INHBA, INHBB, INHBC, INSL3, IPO5, IQGAP1, ISLR, ISOC1, ISYNA1, ITGA1, ITGA2, ITGA6, ITGB1, ITIH1, ITIH2, ITIH3, ITIH4, ITIH5, ITM2B, ITPA, IVL, JAG1, JUP, KARS1, KCTD12, KDR, KHDRBS1, KIF5A, KIT, KLK7, KLK8, KLKB1, KNG1, KPLCE, KPNB1, KPRP, KRT1, KRT10, KRT13, KRT14, KRT16, KRT17, KRT2, KRT3, KRT31, KRT4, KRT5, KRT6A, KRT6B, KRT73, KRT75, KRT77, KRT78, KRT80, KRT82, KRT85, KRT86, KRT9, KTN1, LACRT, LAMA1, LAMA2, LAMA3, LAMA4, LAMA5, LAMB1, LAMB2, LAMC1, LAMP1, LAMP2, LANCL1, LAP3, LARS1, LASP1, LBP, LCAT, LCE1F, LCE2B, LCMT1, LCN1, LCN2, LCP1, LDHA, LDHB, LDLR, LECT2, LGALS1, LGALS3BP, LHPP, LILRA2, LILRA3, LILRB1, LILRB5, LIMA1, LIPA, LIPG, LIPT2, LMAN2, LMNA, LMNB1, LMNB2, LOX, LOXL2, LOXL3, LPA, LPL, LRG1, LRP1, LRRFIP1, LSAMP, LSM2, LSM3, LSM7, LSR, LTA4H, LTBP1, LTBP2, LTBP4, LTF, LUM, LYPD3, LYVE1, LYZ, LZIC, MACF1, MACROH2A1, MACROH2A2, MAGED2, MAGI1, MAGOHB, MAN1A1, MAN2A1, MAN2A2, MANBA, MANF, MAP1B, MAP2K1, MAP2K2, MAP4, MAPK3, MAPRE1, MARCKS, MARCKSL1, MASP1, MASP2, MAT2A, MAT2B, MATN2, MATR3, MB, MBL2, MCAM, MCM3, MDH1, MDH2, MDK, ME1, ME2, MEGF10, MEGF8, MEGF9, MEPE, MERTK, MET, METAP2, MFAP2, MFGE8, MGP, MIF, MINPP1, MMP11, MMP19, MMP2, MMRN1, MMRN2, MOV10, MPI, MPO, MPST, MRC1, MRC2, MSLN, MSN, MST1, MT1G, MTAP, MTHFD1, MUC5B, MUCL1, MVB12B, MVD, MXRA8, MYH10, MYH11, MYH9, MYL6, MYL9, MYLK, MYO1B, MYOC, NAA10, NAA15, NACA, NAGA, NAGK, NAGLU, NAGPA, NANS, NAP1L1, NAP1L4, NARS1, NASP, NCAM1, NCAM2, NCBP1, NCKAP1, NDRG2, NEDD8, NEGR1, NEK9, NELL2, NEO1, NFASC, NHERF1, NHLRC3, NID1, NID2, NIF3L1, NIT2, NME1, NME3, NMI, NOMO2, NONO, NOP56, NOTCH1, NOTCH2, NOTCH3, NPC2, NPEPPS, NPM1, NPTX2, NRCAM, NRG2, NRP1, NRP2, NSFL1C, NSUN2, NT5DC1, NTN4, NTRK2, NTRK3, NUCB1, NUCB2, NUCKS1, NUCLEOLIN, NUDC, NUDT2, NUDT5, NUDT9, NUMA1, NUTF2, OAF, OGN, OIT3, OLA1, OLFM1, OLFM2, OLFML1, OLFML2B, OLFML3, OMD, ORM1, ORM2, OSCAR, OSMR, OTC, OTUB1, P4HB, PA2G4, PABPC1, PAFAH1B1, PAG1, PAICS, PAK2, PALLD, PALM, PAM, PAMR1, PAPLN, PAPPA, PARK7, PARP1, PAWR, PCBD1, PCBP1, PCBP2, PCDH12, PCDH18, PCDH9, PCDHGC3, PCMT1, PCNA, PCNP, PCOLCE, PCSK9, PCYOX1, PDAP1, PDCD1LG2, PDCD4, PDCD5, PDCD6, PDCD6IP, PDGFC, PDGFRB, PDGFRL, PDIA3, PDIA4, PDIA6, PDLIM5, PDS5B, PEA15, PEAR1, PEBP1, PEBP4, PECAM1, PEPD, PERP, PFAS, PFDN2, PFDN4, PFDN5, PFKL, PFKM, PFN1, PFN2, PGD, PGK1, PGLS, PGLYRP1, PGLYRP2, PGM1, PGM2, PGM3, PGRMC1, PHEX, PHF6, PHGDH, PHPT1, PI16, PIGR, PIK3IP1, PIN4, PIP, PITHD1, PKM, PKP1, PLA2G15, PLA2G7, PLAA, PLAT, PLBD1, PLD3, PLD4, PLEC, PLG, PLIN3, PLOD1, PLP1, PLS1, PLS3, PLSCR4, PLTP, PLXDC1, PLXDC2, PLXNB1, PLXNB2, PMP2, PMPCA, PMVK, PNP, PODXL, POLR2H, PON1, PON3, POSTN, POTEI, PPA1, PPAT, PPBP, PPIA, PPIB, PPIC, PPIH, PPL, PPM1G, PPP1CB, PPP1R14A, PPP1R14B, PPP1R2, PPP1R7, PPP2CA, PPP2CB, PPP2R1A, PPP2R2A, PRAP1, PRCP, PRDX1, PRDX2, PRDX3, PRDX4, PRDX5, PRDX6, PREP, PRG2, PRG3, PRG4, PRKAR1A, PRKAR2B, PRKCSH, PRKDC, PRMT1, PRMT5, PRNP, PROC, PROCR, PROS1, PROZ, PRPF19, PRPS1L1, PRR4, PRRC2C, PRSS1, PRSS2, PRSS23, PRSS3, PRXL2A, PSAP, PSAPL1, PSIP1, PSMA1, PSMA2, PSMA3, PSMA4, PSMA5, PSMA6, PSMA7, PSMB1, PSMB2, PSMB3, PSMB4, PSMB5, PSMB6, PSMB7, PSMB8, PSMB9, PSMC1, PSMC2, PSMC3, PSMC6, PSMD1, PSMD10, PSMD11, PSMD12, PSMD13, PSMD14, PSMD2, PSMD3, PSMD4, PSMD5, PSMD6, PSMD7, PSMD8, PSME1, PSME2, PSMF1, PTBP1, PTGDS, PTGES3, PTGFRN, PTK7, PTMA, PTMS, PTPN11, PTPN4, PTPRB, PTPRC, PTPRF, PTPRG, PTPRJ, PTPRK, PTPRM, PTPRS, PTPRZ1, PURA, PURB, PVR, PXDN, PYCARD, PYGB, PZP, QDPR, QSOX1, RAB11B, RAB14, RAB18, RAB1B, RAB2B, RAB5C, RAB6A, RAB7A, RABIF, RAC1, RAD23A, RAD23B, RALY, RAN, RANBP1, RANBP3, RANGAP1, RAP1B, RAP1GDS1, RAP2A, RARRES2, RARS1, RBBP4, RBBP7, RBBP9, RBM3, RBMX, RBP1, RBP4, RCC2, RCN1, RCN3, RDX, RECK, REEP6, REG1A, REG1B, REG3A, REXO2, RGN, RHOA, RNASE1, RNASE2, RNASE4, RNASE7, RNASET2, RNF213, RNH1, RNPEP, RO60, ROBO1, ROBO4, ROR1, RPA1, RPA2, RPA3, RPL10A, RPL11, RPL12, RPL13, RPL15, RPL18, RPL18A, RPL19, RPL22, RPL23, RPL23A, RPL27A, RPL28, RPL29, RPL3, RPL30, RPL4, RPL6, RPL7, RPL8, RPL9, RPLP0, RPLP1, RPLP2, RPS11, RPS12, RPS14, RPS15A, RPS16, RPS18, RPS2, RPS20, RPS21, RPS27, RPS27A, RPS28, RPS3, RPS3A, RPS4X, RPS5, RPS6, RPS8, RPS9, RPSA, RRBP1, RTN4, RTN4RL2, RUVBL1, RUVBL2, S100A11, S100A13, S100A14, S100A16, S100A4, S100A6, S100A7, S100A7A, S100A8, S100A9, S100B, S100P, SAA1, SAA2, SAA4, SAE1, SAFB, SAFB2, SAR1A, SARNP, SBSN, SCGB1A1, SCGB1D2, SCRN1, SCUBE1, SDC1, SDC2, SDC4, SDF4, SDK2, SEC13, SECTM1, SELE, SELENBP1, SELL, SELP, SEMA3F, SEMA3G, SEMA4B, SEMA6D, SEMA7A, SEMG1, SEPTIN10, SEPTIN11, SEPTIN7, SEPTIN9, SERBP1, SERPINA1, SERPINA10, SERPINA11, SERPINA12, SERPINA3, SERPINA4, SERPINA5, SERPINA6, SERPINA7, SERPINB1, SERPINB12, SERPINB3, SERPINB4, SERPINB6, SERPINB7, SERPINC1, SERPIND1, SERPINE1, SERPINE2, SERPINF1, SERPINF2, SERPING1, SERPINH1, SET, SF1, SF3A1, SF3B1, SF3B2, SFN, SFPQ, SFRP4, SFTPB, SGSM2, SH3BGRL, SH3BGRL3, SHBG, SHPK, SIGLEC14, SIGLEC16, SIRPA, SIRPB1, SKP1, SLC38A10, SLC3A2, SLPI, SLURP1, SMARCC2, SMOC1, SMOC2, SMPDL3A, SMS, SND1, SNED1, SNRNP200, SNRPD2, SNRPD3, SNRPE, SNRPF, SNX1, SNX18, SOD1, SOD3, SORBS2, SPARC, SPARCL1, SPATS2L, SPINK1, SPINK5, SPINT1, SPOCK3, SPON1, SPON2, SPP1, SPP2, SPRR2D, SPRR2F, SPRR3, SPRR5, SPTAN1, SPTBN1, SRI, SRP14, SRPX, SRSF1, SRSF2, SRSF3, SRSF6, SRSF7, SSB, ST13, ST3GAL2, ST3GAL6, ST6GALNAC1, STC1, STC2, STIP1, STMN1, STRAP, SUB1, SULF2, SUMF2, SUMO1, SUMO3, SUN3, SUPT16H, SVEP1, SYNCRIP, TAB1, TAGLN, TAGLN2, TALDO1, TARS1, TAX1BP3, TBC1D2, TBCA, TBCB, TCEA1, TCEAL3, TCEAL4, TCEAL5, TCN1, TCOF1, TCP1, TES, TF, TFPI, TFRC, TGFBI, TGFBR2, TGFBR3, TGM3, TGOLN2, THBS1, THBS2, THBS4, THOP1, THRAP3, THSD7A, THY1, TIE1, TIMP1, TIMP2, TINAGL1, TIPRL, TJP1, TKT, TLL2, TLN1, TMA7, TMEM132A, TMEM198, TMOD3, TMPO, TMSB10, TMSB4X, TNC, TNFRSF1A, TNFRSF1B, TNPO1, TNXB, TOLLIP, TOP1, TP53BP1, TP53I3, TPD52L2, TPI1, TPK1, TPM1, TPM2, TPM3, TPM4, TPP1, TPT1, TREH, TRHDE, TRIM28, TSKU, TSN, TSNAX, TSPAN6, TSPAN7, TSSC4, TST, TSTD1, TTC38, TTR, TUBA1B, TUBB, TUBB2A, TUBB4A, TUBB4B, TUFT1, TWF2, TWSG1, TXN, TXNDC12, TXNDC15, TXNDC17, TXNDC5, TXNL1, TXNRD1, TYRO3, U2AF2, UBA1, UBA2, UBA3, UBE2C, UBE2D1, UBE2D3, UBE2I, UBE2K, UBE2L3, UBE2N, UBE2O, UCHL1, UCHL3, UFM1, UGP2, UMOD, UNC5C, UROD, USO1, USP14, USP5, VAPA, VASN, VASP, VAT1, VBP1, VCAM1, VCAN, VCL, VCP, VCPIP1, VIM, VIT, VNN1, VPS29, VPS35, VSIG4, VTN, VWF, WARS1, WBP11, WDR1, WDR5, WFDC12, WFDC2, WFIKKN2, WFS1, WNT5A, XPNPEP1, XPNPEP2, XPO1, XPO5, XPO7, XPOT, XRCC5, XRCC6, XYLT1, YAP1, YARS1, YBX1, YIPF3, YWHAB, YWHAE, YWHAG, YWHAH, YWHAQ, YWHAZ, ZFHX3, ZFP91, ZFR, ZG16B, ZP3, ZRANB2
